Gene lists read by software from the paper's tables and supplementary files (Rummagene). Names were converted to human gene symbols, whatever the organism studied; row order is not kept.

Genes (25): CHRNA7, ITGA6, CLEC4M, MAGI3, EXOSC1, HSD17B10, FER, ITK, TCHH, UBA52, CPN2, ERP44, ANLN, OR6Y1, PUM1, TRPM3, NOTCH3, NOLC1, SGMS2, EXOC4, LRRC57, MRC2, EXT1, MAP1LC3A, FKBP2
Column: pgen.1003313.pdf-0-Unnamed_6

Paper: PMC3585123
